Gene lists read by software from the paper's tables and supplementary files (Rummagene). Names were converted to human gene symbols, whatever the organism studied; row order is not kept.

Genes (5): CD33 CD34 GYPA PTPRC TFRC
Column: 42003_2025_Article_8137.nxml-Table_2-Fluorophore

Genes (5): CD14 CD19 CD33 CEACAM8 NCAM1
Column: 42003_2025_Article_8137.nxml-Table_2-T_cell_co-culture_allogenic_setup_1_TfR-binder_study

Genes (7): CD33 CD69 CD8A GYPA MME PTPRC TFRC
Column: 42003_2025_Article_8137.nxml-Table_2-Lineage_differentiation_and_inflammatory_factors_1_TfR-binder_study

Genes (7): CD19 CD33 CD69 CD8A GYPA NCAM1 TFRC
Column: 42003_2025_Article_8137.nxml-Table_2-Unnamed_9

Genes (6): ANPEP CD33 CD34 FUT4 MME PTPRC
Column: 42003_2025_Article_8137.nxml-Table_2-Unnamed_10

Genes (14): APC CD14 CD19 CD1D CD33 CD34 CD69 CEACAM8 FUT4 GYPA NCAM1 PLEKHM1 PTPRC TFRC
Column: 42003_2025_Article_8137.nxml-Table_3-Channel

Paper: PMC12081850
